Paper: PMC11413784 (part 1 of 2)
Gene lists read by software from the paper's tables and supplementary files (Rummagene). Names were converted to human gene symbols, whatever the organism studied; row order is not kept.

Column: thnov14p5698s2.xlsx-Table_S3-Table_S3_The_RT-qPCR_primers_in_this_study
Genes (7): CNOT4 GAPDH SRSF1 STAT5A CMTM3 CHI3L2 STAT5B

Column: thnov14p5698s2.xlsx-Table_S6-Unnamed_1
Genes (371): INTS1 SMG1 XPO7 RBM27 DCLRE1C HOOK1 DHX38 THRAP3 EPB41 DIS3 MYBBP1A DDX31 GFM2 LRRFIP2 XPOT TASOR CALD1 DDX46 NOC3L NUMA1 AKAP8 PIWIL4 SEC63 ZFR MVP BAZ1B ZCCHC2 THOC2 NUFIP2 CMTR2 NOA1 PATZ1 EIF4G2 N4BP1 DROSHA RBM19 DDX23 CMTR1 CHD3 BMS1 SF3B2 CDK13 CAST AARS2 RNF17 UBTF CRNKL1 ACO2 PDS5A EPPK1 PIWIL1 RIMS1 ZFR2 SFSWAP EPRS1 FAM120B KHSRP PTCD3 UBE2O UBC XRN1 SWT1 IPO8 ATXN2 POLR2A TARS3 GANAB CACTIN EXOSC10 IPO4 GCFC2 PRPF40A RNASEL IPO13 DMGDH IFIH1 ROCK2 XAB2 DDX60 RBBP6 CPSF3 TRIM56 HBS1L SETX NOL6 AGO4 INTS10 ASH1L ASCC3 ACTN4 WDR75 MYH14 RBM5 HTATSF1 ZC3H4 XPO1 AFDN NOP2 ZNF106 HNRNPU CSTF3 CSDE1 TOP1 TCF20 DDX1 BAZ2B SLC4A1AP PDCD11 UTP4 TRMT44 CCAR2 EIF3CL SRBD1 ACO1 TDRD7 CFAP65 PMS1 RBM10 LARS1 FASTKD2 EIF2B5 RANBP6 DHX34 DDX42 RBM15B WDR36 PCDHGA9 SEC23IP TNS1 EFL1 PAN3 SPTAN1 VIRMA MAP1B SLTM KTN1 CHD2 LRP1 ARHGEF2 EIF4G1 MTO1 KIF1C KPNB1 TGS1 ANKRD17 FAM120A LCMT2 TNPO1 U2SURP HSP90B1 NUCLEOLIN EIF2AK3 XRN2 ARHGEF28 UNK SPTBN1 IREB2 PTPN12 SPAG9 TEP1 FLNA OAS3 CSE1L GLE1 SECISBP2 TLR7 SNRNP200 RBM6 DNAAF2 EPB41L2 CAND1 EIF3C INTS4 TDRD12 ATXN1 SND1 TUT7 MOV10L1 DDX24 USO1 CWC22 GIGYF2 MTCL1 GNE DDX4 ARHGEF1 TDRD5 PPARGC1A SYMPK ATP1A1 DYNC2H1 HELZ XPO4 RRBP1 DZIP3 SIDT2 COPB1 QARS1 HERC5 CCAR1 SART1 DDX54 PDCD6IP GOLGA4 DDX60L SAFB TARS1 LARP1 TCERG1 TYW1 WDR43 CDC5L JAK2 IMMT CTNND1 HDLBP IPO5 CEBPZ CAPRIN2 COPG1 HEATR1 TDRD9 INTS8 SF3A1 DDX27 SUGP2 NOP14 TIPARP LARP1B CDK11B ZC3H11A UPF1 DHX36 MPHOSPH10 TDRD1 RBM44 URB1 HUWE1 MYH9 PRP4K SUPV3L1 TPX2 IARS1 PNPT1 DHX32 R3HCC1L UTP14C MYO18A ELAC2 GEMIN5 PRPF40B TNPO2 SSRP1 KMT2C STAT5B NCBP1 RANBP2 PLEC MATR3 SAFB2 RNF10 DHX16 NAA15 GOLGB1 RBM12B SPTBN5 URB2 ZFC3H1 APOB KHNYN RANBP17 MARS1 TBL3 TMEM214 TFIP11 DHX9 SYNE2 SUPT16H DGCR8 PRPF6 ALDH18A1 LONP1 USP42 SORBS1 CLTC TENT4A IPO11 NSF XPO6 ELOA GFM1 TNRC6B FTSJ3 RIGI TRAP1 DIS3L DNTTIP2 PARP1 DSP FASTKD5 AGGF1 CARS1 PARP4 SUPT6H PRKDC INTS5 PPIG PIWIL2 INTS2 PRRC2C SCAF11 CNOT4 TLR8 NOC2L DDX10 LRPPRC PRPF3 CC2D1B GCN1 GEMIN4 MAP4 NVL TARBP1 ACIN1 AKAP1 THOC5 FBRSL1 VCP IPO7 EIF3A EIF4ENIF1 TDRD15 MOV10 DNM1 NKTR SMG6 CNOT10 XIRP1 L1TD1 SCAF8 LRRFIP1 SUZ12 HSPA9 NOL10 SDAD1 EEF2 COL14A1 AFF4 UTP14A STK10 PC PRPF39 SRSF1 RPGR RTN4 CTNNA1 SART3 AFF2 VIL1 TDRD6 ESF1 VARS1 ZNFX1 CGN TARS2 ROR2 POLR2B ERN1 DHX40 SF3B3 ADD3

Column: thnov14p5698s2.xlsx-Table_S7-Unnamed_1
Genes (1418): IL10 CSDC2 EHD2 WNT3A CHTF8 OVOL2 STRBP OSR2 MND1 SPAG7 ZNF93 E2F4 HES1 PARN ZC3H8 SCMH1 MYEF2 CENPS HEY2 PSIP1 LIN54 NHEJ1 NEUROG2 STAT5B DPPA2 XBP1 PTBP2 ZNF14 PUS3 CEBPG EMG1 WNT5A DMRT2 MNT GRB7 CENPT SRP14 ZFP2 NXF2 RALY GATB TIGD1 SP2 RNPC3 LBX2 ETV4 NUDT21 SOX9 ZNF28 ATOH1 MEIS3 BCL2 LSM3 PRRX1 OLIG3 SRSF6 LSM6 EHD3 RBM48 GAS7 NR2E1 E2F3 POLR1C RBPJL TRMT1 ZNF79 HHEX CIRSR VAX2 HMGB2 SMAD9 KIF2C TGIF2 FOXJ2 DLX1 TERF1 RGCC UNC50 ZFP42 ELF1 RBM34 NDP DHFR GBX1 PATL2 OAS2 TBX18 RCOR3 DDX18 ZNF20 CNBP TFE3 MAFB ASCL5 ESRRG RYBP ACAA1 FOXP2 OLIG2 CRY2 CELF6 RFC5 NANOG NOTO FOXL2 CDX2 HNF1B VAX1 SSBP2 CDX4 BCL6B DMRT1 H2BC12L LSM2 DVL2 USF2 WNT1 TBX5 ZNF45 FOXO4 HSF2 U2AF1 HMGB4 MLX ATF6B XPA CASC3 PAX9 RBM3 FOXD1 EBF3 XRCC2 RARB PURA NONO EVX2 ZNF69 IRF4 RBM14 MTA3 RCOR2 VRTN LYL1 TBX22 TAF7 SSX4 ASCL2 TCFL5 TAL1 OVOL3 PUS7L NAT14 ZNF48 ESRP2 NOL3 APEX1 MYPOP ZNF875 IL6 RAD51B RBM45 SOX8 CEBPE NR1H4 POLDIP3 PPARG POLR3D TAF15 GSC ZNF24 FOXJ1 CERS2 ZNF23 ZFP90 DLX2 WBP11 HINFP SSBP4 TBX10 TCF25 FOXC1 JUNB SPRTN FOXN2 DUX4 PTBP1 PPARA TAF6 HMGA2 SSX2 CENPA EIF3G AEN TEFM PABPC3 NXF1 ELK4 ESR2 MEF2A SSX1 ZMAT3 ERI2 FOXP1 PBX1 CSTA MSGN1 PLAG1 TCF24 IRF7 PTEN SRSF3 DFFB ZNF22 PRDM8 HNRNPL LHX5 BARX2 ZFP41 ZNF35 E2F6 NFIX FOXG1 AIM2 HSFX1 HES3 MEN1 WNT11 BOLL DDX25 SMAD3 HEY1 BTRC AHRR HNF4A STAT4 HJURP ZGLP1 HSFY1 ISL1 EEPD1 ATF4 BATF3 SURF6 DAZ3 NFIL3 PSMC3IP DSCC1 ZNF83 SPO11 DEDD2 SMAD6 LDB1 DHX35 KAT7 RBMX TBX4 HNF1A CAVIN1 ZNF2 SRSF4 TRA2A HDAC2 FUBP1 MUS81 SLIRP GZF1 GRHL2 MEF2D THOC5 POP4 PCBP4 FXR2 RAD52 GSC2 DAZ2 GRSF1 SMYD1 ANXA3 DDB2 ASCL4 KHDC1 NKAP RPL14 TDG GATA2 TEAD1 NFYA ETV7 SCML2 ZBED3 ZNF57 TFAM SLC30A9 CREM TCEA3 PROP1 H2AX SIX6 BEX1 ZNF8 SRSF9 SGK3 HLX ID2 PAX8 RBAK LMX1A MSX1 SET KHSRP ANXA1 H2AJ HCLS1 GLIS1 IRF3 DDX59 RAD18 POLR2J ZMAT1 HEMK2 SMAD2 ORC6 TFEB TCF7 DDX49 TLX3 FOXJ3 FEV ZNF80 TP73 THAP3 RFC4 CBFA2T3 NR4A1 FOXE3 GLYR1 CRIP1 LCOR HNF4G RPP25 TOX3 DEK PNMA3 ELF3 ELF4 PURB SCML1 RBM11 NME2 FZD2 GPBP1 JAK2 CENPW CEBPB SP9 TOE1 ZNF3 ZNF71 HMX3 FOXD4 HDAC3 POGK PPIL4 HM13 ENOX2 NFIA PITX1 DPF3 RBPJ ATOH8 PIAS2 RNH1 ZMAT4 RO60 NFIB CPSF6 SNAI3 FBXW7 KLF5 BUD31 IKZF3 ESRRA TSNAX MYCL FOXO3 ZGPAT RCOR1 FOXP3 NPAS1 PCGF6 MECOM ZIM2 DDX50 BRD7 FOXA1 CYTL1 INSM2 THAP8 RBM42 BARX1 ETV3 ALX4 SUGP1 CTCF FOXO6 PNKP MKRN2 HMGN1 RXRG FOSB MAFK PFDN1 NTHL1 HNRNPM CRX EMX2 KLF2 ESR1 FOS TBX21 ADAT1 CENPB NME1 TREX1 HIC2 GATA4 PRDX5 UHMK1 PUS7 LHX9 EXD2 DMC1 NR1I2 CENPX SYCP3 RFXAP ATF7 IKZF4 PROX2 NOLC1 NRL TBX20 SOX17 THAP2 SRP72 ASCC1 TIGD3 KRABD2 ZNF32 PRM2 SKI PIAS1 MRM1 ZNF44 INSM1 TEAD3 MKRN1 TSEN34 MEIS1 FEZF2 HDX TOX RGS11 GAS6 EME2 BRD9 ANHX ZNF12 FEN1 PAX3 TBX2 APEX2 MZF1 NOL9 CERS3 SHOX2 GATA6 NSRP1 ZFP57 EOMES SRSF7 TRNT1 SRP19 AKT1 MLF1 TWNK ZNF70 PHF5A RFX8 HMGN4 KLF14 RRP7A SF3B4 GTF2B PDX1 YBX3 EME1 PRDM5 FEZF1 DCP2 GIN1 THOC1 DBP ESX1 MKRN3 CNOT6 ZBED1 SYNC NAA38 RBMS3 DDX56 EDC3 PYM1 PABPN1 THOC7 PROX1 MGMT ATF6 NR1D1 FOXI1 ID3 G3BP2 TBX19 CREB5 PNO1 RBMS2 TRAF4 JAZF1 LEUTX RMI2 OSR1 SMUG1 RBM17 CPEB3 SNRPD3 HES2 THAP5 HSF4 GATA1 SP5 THAP6 ZNF30 HES7 MEF2C GATD1 SSBP1 PRKRA DDX6 MAGOHB ATF5 ASCL1 GAR1 DDX51 LMO4 MYC TCF15 RBM18 PRRX2 GRHL1 A1CF EWSR1 ERI1 RCC1 EXD1 H1-10 SIX1 EZH2 CXXC4 CEBPD TCEA1 TEAD4 MYOD1 SSX7 SERPINA3 NR0B2 TBX3 SHOX POU2AF1 RBMX2 DDX55 KIF22 SATB2 PARPBP FIZ1 CERS6 PLPP3 HEYL HAND2 DMRT3 ZNF146 RORA RUNX1 LHFPL6 CTU1 GCM2 RARA ZBTB1 HLF FOXF2 SOX11 ZCRB1 PARP2 DUX3 HES4 NIP7 PAX7 VPS72 TLX1 E2F5 OTX1 RDM1 PTTG1 DEAF1 EXO5 PAX1 RBM46 RTCA IRX1 SRSF1 LENG9 DDX5 SGK1 RELB TFAP2E LSM5 TNF KLF6 RLIM XRCC6 NR1H3 UNKL DQX1 NOVA2 GLIS2 MTF2 ZFPL1 FIGLA NR2F6 IRF5 MEX3A ESRRB ZNF34 CBX2 TAF9 NOCT AATF KLF4 HCK NFAM1 TFB1M JDP2 FOXC2 CREB3 XRCC1 DDX41 DPRX SCX SIM2 SOX21 FOXI2 ELAVL1 RAX2 OASL PDCD5 TERF2 TCF19 SP8 POLR3F EDF1 PCNA HABP4 ERF BMAL1 MTERF1 PBX3 ING2 H2AB2 RCAN3 CDK9 MEOX1 ADAD2 NR1H2 MNDA CBX7 RBM7 FUBP3 HSF1 DDX3X RFX4 XCL1 DPPA5 POLR1D ENOX1 FOSL1 EBF2 OAS1 ZFP1 GBX2 DUX1 RNF4 FOXK1 NUCB1 MIER1 SUZ12 ABT1 ELK3 ZIC1 FOXE1 RBPMS NPM1 TIGD5 ATOH7 TREX2 HMGN5 IRX2 RFC2 ZNF25 TRMT1L POLR3H EMX1 RBM41 SSX5 U2AF2 HMGN2 TENT4B NHLH2 PURG TBX1 SOX12 NKRF TEAD2 HMGN3 DDX28 SOX13 MCM7 YAP1 IL4 LBX1 NR0B1 ADARB1 MEX3C SSRP1 TADA3 FOXP4 TBP CBX8 FANCG LMX1B HBP1 LARP4 AIRE MYOG CREB1 NAF1 EHF PHF1 CRY1 RAD1 MBD2 POLI MITF IL5 MAEL MYCN ZNF85 RTF1 STK16 PRDM6 GMEB2 NEIL1 FBLL1 ORC4 HMX2 SRSF8 KLF11 DLX3 ETV1 ABRA LHX2 SRP68 ETS2 ZFP69 NOVA1 TGIF1 OTP DNTT KLF17 FOXO1 MYF6 VDR PATZ1 TAF1A GSX2 LARP6 ZBP1 GLI4 ZIC4 CEBPA E2F1 MIXL1 NELFE RBM39 DLX6 ZIM3 GFI1 H1-0 MAMSTR ISX LSM10 MRE11 PITX2 AEBP2 PIAS4 FOXB2 FOXD2 TAL2 NFYB SRXN1 FOXA3 MBD1 POLR3C ZBED5 TRUB2 KLF9 PABPC4 MEF2B BANP EXOG RNF6 NCBP2 IRF2 NEIL2 THOC3 PQBP1 BMAL2 DBX2 NEIL3 NACA SMAD1 NOP9 CPEB2 PTCD3 LSM11 DDX17 MYNN SCRT2 ADAD1 MEX3D NHP2 LSM1 TRMT11 MKX VSX1 EGLN1 CELF2 DUX5 SRSF2 TIA1 SPZ1 ZNF10 DBF4B VSX2 POLR1E TSN HMOX1 ZNF74 AKAP8 NPM2 FOXS1 SMARCB1 ZMAT2 CELF1 ALYREF NR4A2 EGR1 UBE2I LHX4 IRX3 WT1 ADARB2 DDX47 MXD4 PDCD4 PCGF2 IFT57 RFC3 SMAD5 RUNX1T1 POLR2I PUSL1 ZBED2 AGGF1 SP6 BATF2 TEF DDIT3 ELF5 SP110 KLF13 ZFP30 NUSAP1 KLF7 RBM43 SRA1 KLF1 PAX5 H1-8 GATA5 PEG10 TOX4 ERG GCM1 CERS5 FOXL1 GFI1B ETV6 PIM1 TAF6L SSBP3 SOX2 IKZF5 POLR3K NFYC PTF1A IRX6 LCORL CETN2 OLIG1 TAF5L NEK2 PSPC1 FOXD3 PPIE LHX3 G3BP1 CELF3 ATF2 CELF4 LHX6 JMJD6 PUS10 GRHL3 MAZ OOEP CNOT4 ZIK1 ZNF17 STAU1 BANF1 SPIC PPARD TRIB1 ETV3L IGF1 MBD4 FLI1 FOSL2 FOXN3 RXRA PRPF31 DKC1 ZMAT5 AGFG1 RAD51 TIMM50 MTPAP MSRB2 PLS1 HNRNPD TFPT PAX4 IFIT1 MAF1 IKZF2 GPKOW ZBTB2 SOX1 EGR4 DAZ1 TAF1B RBM4B ZNF19 FYTTD1 DND1 SUMO1 ARGFX TAF1D DDX43 THOC6 CPSF4 FOXI3 STN1 ZBTB3 TAF11 CPEB1 BANF2 HEMK1 POLH TRAF6 SLBP CSTF3 IRX4 CHTOP SREK1 HES5 SP7 SEBOX PAX2 TFCP2 DDX1 ZBTB6 CNOT7 PEX14 XRCC5 NOL4 ETV2 HESX1 FOXA2 H2AC25 AIFM1 ESRP1 NUFIP2 SRRM4 FMR1 OGG1 ARX MAVS ATF3 NPM3 TPRX1 SNRPD1 NFIC PAX6 RAX FOXF1 HMGA1 RBM24 KLF3 MXI1 KLF12 TIGD6 MNX1 SSPN CNOT8 POLR2G FOXN1 H2BW2 PHAX HES6 NR2E3 THAP1 LMO2 SOX3 FOXK2 FBXO21 FZD6 VENTX SF3A2 SFRP4 PCBP3 TBPL1 TGFB1 NR1D2 NUP42 TOX2 SRSF5 ATF1 RALYL EHD4 DACH2 PTGES2 RPP14 SCRT1 ONECUT1 PARK7 HSF5 ZNF76 CTBP1 SOX14 IRF1 NGF HAND1 SRP54 IRF8 ZNF66 ID1 IMP3 ARRB1 CXXC1 ZNF81 DMBX1 PA2G4 MEIS2 AIFM2 SOX10 ELF2 ZFP91 MCTS1 PRM3 SUPT4H1 MTA1 IKZF1 HOMEZ PREB LENEP KRR1 DAZL PBX4 RFX3 TIGD4 TFAP4 SMAD7 CTIF CCNT1 TBX6 RNASE3 GMEB1 CSTF2 H2AZ1 MBNL1 TXK SPIB ZNF18 ERCC1 CPSF7 EGR2 ORC3 RORC PAIP1 PHB1 ALX3 ABI2 MAF DRGX SFRP5 DUXA HMGB1 DEDD GATA3 DAZ4 SRY DDX4 EEF1D ERAL1 ZIC3 CETN1 ZNF84 ALX1 THAP7 KLF8 FOXR1 REXO4 E2F2 TLX2 ISG20 ZBTB5 CALR SPI1 FOXB1 FUS TIGD7 RP9 TFDP3 ZIC2 TCF12 STAU2 PITX3 FXR1 ATRX NR4A3 RBMS1 CTCFL NOL12 PINX1 NUCB2 TAF12 MAX DDX53 ARIH2 TIGD2 SOX4 MED26 TRIM21 TSEN2 OTX2 SFPQ DLX4 HMX1 BACC1 RBCK1 ACD QKI LHX8 DHX58 CPSF3 CXXC5 XRCC3 RBM38 ZFP92 NR5A2 FOXN4 CARM1 MBD3 RBM23 RFX2 SARNP SNAI1 TCF4 IRF9 LZTS1 JUND CPEB4 MDFI CSNK2B NFE2 MCM5 RUNX2 HNRNPR TARBP2 ILF2 NFKBIA RUNX3 HMGB3 USF1 NSUN6 RARG ZNF90 CBX6 EGR3 SYNM NR2C1 RFX5 ZNF92 POLR2C RNF11 SOX15 EBF4 SIX2 BCL3 LSM4 CELF5 KIN TP53 PIAS3 HDGF MTA2 NRF1 RBM4 SPIN1 ZBTB9 ETS1 SPHK1 MESP1 JUN WBP4 MSI2 TCEA2 ZNF26 GSX1 TRUB1 SOX7 MSX2 OVOL1 HIF3A RPF1 SMNDC1 HELT PTBP3 TCF21 HNRNPF KLF15 BTG2 MEOX2 RXRB RNPS1 SIX3 PABPC5 DBX1 SMAD4 IFIT5 SF3A3 PRPF19 RBM47 ZNF7 TBX15 ISL2 MYF5 ZFP3 KCNIP3 PRDM7 PIN4 HIC1 PRR3 BATF FZD4 PDCD2 KLF10 MEX3B HNRNPK ZNF98 DBF4 IRX5 SULT1A1 RAG2 NR1I3 MXD3 CDX1 ASCL3 CIRBP LHX1 MIER3 DDX52 MYB TDRKH SOX18 DDX3Y PUF60 ERCC6 FZD1 MAFF TFEC ZNF16 EVX1 CWC15 ENDOU PBX2 CBX4 SPDEF IRF6 AIMP1 MRM3 RCAN1 H2AB1 THAP4 ELK1 TINF2 HNRNPC NR6A1 BCL6 MIER2 TBK1 GABPA TRA2B KLF16 SIX5 LSM7 TENT4A DR1 NODAL TRMU TBPL2 ZFP14 BACH1 FOXH1 ZIC5 TFDP2 RBM22 ZFP82 DLX5 RBM8A SULT1A2 PIF1 BASP1 LEF1 VEZF1 PABPC1 LARP7 RORB MAFG ARNT2 C1D MBNL3 CSTF1 TBR1 RBBP5 APTX MLLT1 ETV5 CARF TAF13 SAP30 TIAL1 NXF3 CERS4 TFDP1 EBF1 H1-7 ZFP37 PCBP2 ZNF77 PCBP1 TBL1X WNT2 STAT5A ASH2L SSX3 HSPB8 FOXR2 DUS3L NOBOX MESP2 LBR SRF REL H2AZ2 HDAC1 SCML4 SNRPA SUFU MECP2 CDT1 FOXQ1 MAFA MBNL2 DUS2 SNAI2 NR2C2 ERI3

Column: thnov14p5698s2.xlsx-Table_S9-Unnamed_3
Genes (79): RECQL4 LYN INSR FRS2 ZNF440 MAGED1 TRIM9 NTRK1 HIPK2 FBXW11 EPOR SHC1 CFTR STAT5A WBP2 HUWE1 HNRNPU SMAD4 KDR STAT5B PDGFRB HERC1 TP53 ZAP70 TOM1L2 IKBKG N4BP3 TRAF6 CNOT1 ZFYVE9 CALCOCO2 KIT TP73 ESR1 WWP2 VAV2 TAF7 MLH1 NEDD4 PDGFRA RARA BTK AXL EGFR TGFBR1 SYK PRKCA DTX1 SERPINB9 GPI PTPRC PTPN6 FYN SCN5A ABL1 SORBS2 EIF5B CD2AP SRC SUFU DLGAP5 PGR CSF1R CDC25C CD19 SDCBP PLCG1 EPS15 SH3KBP1 CDAN1 NOTCH1 EPN3 LTK MDM2 GSR PTPRS HCK MYO6 FAP

Column: thnov14p5698s2.xlsx-Table_S10-Unnamed_1
Genes (1631): PRDM15 E2F2 PBX4 ZNF516 VDR FOXE3 ATF3 HOXC13 TBX22 HOXC5 ZNF784 ZFP41 NR2F6 MYT1 ZNF706 ZNF189 FOXD4L1 ZNF45 AFF2 ZBTB10 CEBPB FOXS1 DMRT1 TCF7 FOXP1 ZNF496 ASCL2 HMG20A ZNF580 TULP3 ZNF225 ZNF267 HSFY2 ZNF660 HOXA10 HSFY1 RREB1 ZNF227 PINX1 CDC5L RBPJL ZNF551 ZNF550 NR4A2 ZNF878 BBX ZNF705A ZBTB11 GTF2IRD2 ZNF766 NFX1 SPIB MIDEAS HSFX4 WT1 RHOXF2 PHB1 ZNF292 IRF1 HOXB5 GATA1 DLX2 PRDM13 ZNF280A ZNF296 ZNF791 PKNOX2 ARGFX PAXBP1 RCOR2 ZNF559-ZNF177 ZNF557 DUX4 MAFA CSRNP1 ZNF33A JUN ZNF575 ZNF560 POU5F1 ZNF846 ANHX ZNF728 ZNF800 TULP2 ZNF256 PATZ1 JUNB ZNF492 MXD1 HOXD10 ZNF525 ZNF81 ZNF30 ZNF677 HOXC10 ZIM2 ZSCAN30 SNAI3 HNF1A SP100 HBP1 ZNF248 ZNF513 ETV1 E2F7 ETS2 EVX1 ETS1 GLI4 EBF1 VEZF1 ZNF700 ZNF616 ZNF385B ZNF177 ZNF600 ZNF646 LEF1 ZBTB2 HIVEP3 HELT SOX30 ZNF697 ZSCAN21 PKNOX1 PTF1A CREM KRABD5 NKX1-1 PIAS3 DMBX1 MECP2 ZNF43 RBAK ZNF599 ZNF439 ZNF688 HSF4 SUB1 ETV7 ZMIZ2 TUB BORCS8-MEF2B ZNF493 ZEB1 ZSCAN23 ZNF442 TOX2 PRDM11 ZNF823 PRRX2 IRX5 RFXANK BARX1 RCOR1 ZNF93 SMAD5 SMAD3 ZNF649 ZNF746 ZBTB38 ZBTB43 TCF21 ZNF594 BARHL2 POU6F1 ZNF544 FOXD4L6 ZNF234 MNT HAND2 MYEF2 GCFC2 NCOR1 ZNF429 ZBTB33 NKX2-5 ZNF16 POU3F2 EBF4 LYL1 ZNF556 RUNX2 ESRRA AKNA NR1H4 ZNF426 ONECUT1 TFB1M LBX1 GRHL3 LITAFD ZNF687 NKX3-2 ZBTB7A ZFP69 ZNF506 TBX6 FOXJ2 HOXA2 PDX1 GATA6 ZNF300 ZXDA ZNF583 SALL4 ZNF740 ZNF483 ZNF692 PRDM6 MEF2A NR3C2 HSFX2 ZNF780A ZKSCAN5 E2F4 TFDP1 HOXD9 CUX2 THRB IKZF3 ZKSCAN3 SLC2A4RG PURB ZNF764 EVX2 ZNF425 ZNF445 MAFB TSC22D2 FOXD4 PARP12 GMEB1 ZNF326 ZNF586 PPARA MSX2 DMTF1 ZNF433 HOPX HOXD13 ZNF454 CREBZF IRF8 ZNF850 SP140 DNAJC1 PROX1 PAX6 ZFP28 FOXQ1 ZNF639 ZNF253 MYCN ERFL ZNF91 CPHXL ZNF674 KLF3 ZSCAN5C ZFHX2 ZNF354B ZSCAN5A PBX1 MYSM1 ZBTB1 ZNF397 ZNF181 SOX7 ZNF701 CIZ1 ZBTB46 ZNF708 ZSCAN26 ZBTB39 YBX3 PGR HLX ZNF770 HIVEP2 OVOL1 ZBTB4 ZNF148 ZNF534 FOXM1 BCL11B CRX SPIC NKX3-1 ZNF32 PLAG1 ZNF284 ZNF324B MXI1 MEF2C SP140L NR3C1 ZNF611 NFYA NKX6-1 ZNF182 SOX11 ZNF41 RCOR3 SOX8 ZNF282 LHX6 SOHLH1 KLF6 ZNF500 ZNF90 ZNF623 FOXJ1 GCM1 HDX ZNF524 UBTFL1 ZNF790 PRDM14 RARA ZNF683 SOX17 NKX2-2 TAX1BP1 FOXO4 ZNF808 ZNF420 ZNF362 MAFK CSDE1 CEBPZ ZNF717 ZNF180 MYF6 HSF2 ZSCAN10 LIN28B SFPQ SP110 PRRX1 ZBTB48 TADA2B ZNF345 KLF4 SIX3 ZNF467 RORB TGIF2 NSD2 SOX9 ZBTB47 MAF1 NKX2-1 ZNF799 ZNF727 MAZ GTF2IRD1 ZNF444 MYT1L AEBP2 MAEL ZNF576 ARID1A HES7 HIF3A FOXO1 BACH2 SOX1 ZNF558 ZNF48 ZFHX4 RXRB ZNF205 KLF12 BHLHE23 IRF6 ZNF333 ZNF226 HES2 BARX2 ELF5 ZNF414 ZNF358 SATB2 NFAT5 HOXD11 ZNF22 FOXD4L3 ZNF570 HOXC11 ZNF562 CAMTA2 RFX1 NPAS3 ZBTB8A ZNF367 ZNF487 POU4F1 ZBED3 POU3F4 CSRNP2 ZSCAN18 NFATC4 ZSCAN20 ARID1B ZNF202 ZNF133 ZNF609 FOXO6 GLI2 ID2 ONECUT2 NFIA ZBTB37 RFX6 ZNF749 ARNT2 ZNF517 HMGA2 ZFPM1 KLF9 HMGXB3 ZNF738 SMARCAL1 HHEX SIX1 ZNF273 ZNF69 CREB1 LHX1 ZNF526 ZNF440 FOXN4 ZBTB7C ZNF142 ZNF559 GCM2 FOXD1 ZNF283 CLOCK PBRM1 ZNF880 ZNF396 ZNF565 KIAA1549 DUXA PURG ATF6 ZNF676 GFI1B ZNF76 ZNF641 ATOH8 ZNF610 HES1 NFE2L2 ATF1 ZBTB45 ZNF136 ZNF449 ZNF540 ZXDC ZNF33B POU2F1 GZF1 IRF7 DEAF1 ZNF621 ADNP ZNF541 ZNF512 RXRG ZNF398 ZNF35 LMX1B IKZF2 FIZ1 TEAD1 ZNF229 ZNF564 NANOG ZNF7 FOXF2 SP5 ZNF765 FOXR1 ESX1 HOXB3 JUND HOXD1 GBX2 ZNF747 GPBP1L1 FOXD2 HOXB1 TCF19 ZNF555 ZNF223 TSC22D4 ZNF285 ZNF44 ZNF200 ZNF529 DBX2 MZF1 CAMTA1 NFATC2 ARID3C ZNF778 ZBTB17 SIX4 SHOX ZBTB12 NKX6-2 ZNF836 ZNF805 ZNF260 FLI1 HOXB2 NPAS1 MYCL ZNF549 FOXI2 NEUROG1 ZSCAN29 OLIG3 TRERF1 FOXK2 ZSCAN1 NFATC3 NR0B1 ZNF547 ZNF829 THAP1 DMRT2 ZNF730 POU4F2 FOXL1 ZNF568 DMRTA2 RORC HEYL TBX1 MEIOSIN GMEB2 HMGB2 MYOD1 CREB3L1 MLLT10 TCF7L1 NR5A1 TTF1 EHF ZNF627 TFDP2 MEIS3 ZNF84 ZNF721 ELF2 ZNF469 AFF1 ISL2 HESX1 STAT5B ZNF789 KLF5 TOX3 STAT5A STAT2 ZNF311 BATF3 THAP5 NME2 ZNF12 KLF1 BAZ2A ZNF80 DMRTC1B RELB TBXT TFEB LHX3 TBX15 ZSCAN5B ARNT ERG RXRA ZNF71 RHOXF2B ZNF774 ID4 YEATS4 TBR1 ZNF705D ID1 TSHZ1 PITX3 ZFY ZNF138 ZNF391 SIX6 CREB5 ZFP64 BCL11A ZNF415 HOXA7 ZNF286A LCOR ZNF792 TEAD4 ZNF665 CASZ1 DBP MTA3 DPRX ZNF10 ZNF75A TSC22D1 SIX2 SOX3 ZNF710 ZHX1 ZFP82 SREBF1 ZNF280B BNC2 ARID4A ZNF501 MIER1 ZNF552 ZNF98 PIAS4 ZBTB49 EGR2 ZNF716 MEF2B HOXB6 NKX1-2 NCOA1 ZIC2 ZNF114 ST18 DNAJC2 ZNF786 HNF4A GLIS1 ZNF527 NR1H3 DLX5 TLX1 ZFP30 CDX4 ZFP69B LHX9 FOXC1 NANOGNB ZKSCAN1 ZNF329 NKX2-3 REPIN1 ZNF521 PRDM8 NKX2-4 IRX4 HOXC9 FEZF2 ZSCAN9 TCF12 TFEC KLF14 CNBP IRF9 ZNF14 SETBP1 ZNF276 MBD4 ZNF224 USF1 ZNF395 ZEB2 ZNF689 GFI1 BCLAF1 PBX2 ATF7-NPFF OLIG1 PREB ZNF845 TULP4 TPRX1 ZNF653 AHCTF1 ZMIZ1 IRF5 ZFP1 ZNF83 SMAD1 ZNF37A USF3 TBX5 ZNF763 MTA2 ZNF835 MBD2 TCF23 WIZ HOXA11 ZNF320 ZNF567 ZFP62 ZNF782 ZSCAN2 KLF2 STAT4 TULP1 ZNF563 SSRP1 ZNF302 ZKSCAN2 HOMEZ FOXN3 CREB3L3 NFE2 CARF SOX12 ATOH7 ZNF860 ALX3 NFIL3 HIC2 ZNF713 ZNF724 IRX1 ZNF382 ZNF662 SP3 POU3F1 ZNF23 FOXA1 TERB1 MYC NFIX ZNF174 ZBTB22 ZNF655 NR2C2 THAP4 ZNF732 ZNF844 ZNF852 UNCX ZNF691 TMF1 ZNF718 DLX3 MXD3 FOSL1 SOX14 ZNF625 ZNF121 ZNF630 PAX3 SRY INSM2 ZNF479 HNF1B ZNF135 PRDM9 ZNF629 ARX ZNF780B PRDM2 MAFF ZSCAN4 ZBTB42 EBF2 NFILZ SOX13 ZNF347 CUX1 ZNF154 ZNF34 HINFP NR5A2 TBX4 ANKRD30A VENTX ZNF195 TEF LTF ZNF793 TCF24 ZNF488 FOXF1 HES5 ZNF460 ZNF585A MESP1 ARID5A FIGLA IKZF5 GABPB2 AFF3 NKX6-3 DACH2 HES3 SALL1 NKX2-6 ZNF112 ATF2 POU4F3 ZNF416 MSGN1 HMGB1 SIM1 ZNF827 NEUROD1 ALX1 SOX2 TLX2 ZNF304 HMX3 GBX1 ZNF335 XBP1 ZNF888 RFX8 TFAP2D MAFG ZNF57 ZNF404 ZNF813 E2F1 ZNF578 THAP8 TBX21 ZNF519 ZNF160 ZNF530 ZNF407 CBFB ZBTB16 ZNF497 FOXO3B FOXL3 ETV4 HSF5 ZNF511 FOXL2 HOXB13 TFAM ZNF232 KLF11 TFDP3 HOXC8 ZNF605 KLF17 TBX20 PURA PITX2 ESR1 ZNF334 NR2F1 EN2 ZFP92 RFX3 POU5F1B TP63 MIER3 NHLH1 ZSCAN12 ONECUT3 HAND1 LHX8 ZNF735 ZNF620 PROX2 ZBTB26 BCL6B ASCL5 ZNF287 FEZF1 OTX2 CSRNP3 ZNF92 LRRFIP2 ZNF221 DLX4 ZNF324 NFYB NR1I2 ZNF213 OSR1 ZNF831 NKRF ESRRB IRX6 ZNF230 MYBL2 FOXK1 ZNF432 SOHLH2 THAP10 PIAS1 ZNF841 HMX1 GATA3 RUNX3 SCX MTF1 ZNF573 GATA5 NEUROG3 AIRE HMGB3 ZNF891 ZNF410 KLF16 FOXC2 ZNF597 SP8 MYF5 ZNF141 MBD3 ZNF443 HMBOX1 MECOM RAG1 ID3 EOMES ZBTB24 ZKSCAN8 ZNF584 MYRF ZNF853 ZNF217 ETV3L IKZF4 YBX1 ZNF418 CDX2 KLF10 ZFP36L1 ZNF592 ZKSCAN4 THAP6 DLX1 ZFP14 SPZ1 RLF GLIS3 NEUROD6 ZNF366 THAP9 ZNF695 ZNF214 ZNF446 YBX2 RARB ZNF711 ZIC3 ZNF648 SMARCE1 ZNF473 LHX4 ZNF574 ZNF536 NR2E1 ZNF707 FEV ZNF814 MIS18BP1 ZNF561 SOX21 FOXG1 OVOL3 ZNF281 ZNF672 SMAD4 FOXA2 ZNF146 HOXA4 UBP1 TFAP2C ZNF197 ZNF165 LBX2 BATF2 HES4 SON LITAF ZNF709 FOSL2 E4F1 KHSRP ZNF837 E2F6 ZNF470 ZNF668 TFCP2 ZHX3 ZNF417 ARID3A NANOGP8 ZSCAN32 ZBTB44 ZNF606 NCOR2 TBX18 THAP11 ZBTB40 NR0B2 ZNF468 ZNF679 GSX1 ZNF74 HOXA5 SMAD9 DRGX MBD1 ZBTB35 ELK4 THAP3 ZNF566 FOXN1 ZNF419 ZNF618 ETV3 NFRKB RFX7 GABPB1 ZNF772 DMRTC1 GPBP1 NR1D2 ZNF280C EGR4 POU3F3 CEBPG ZNF626 VAX1 NR2C1 BMAL2 ZXDB ZNF577 ZNF680 E2F3 ZSCAN22 FOXA3 ZFPM2 ZNF471 YY2 ZNF384 ATF7 ZNF423 RFX4 MSC ZNF787 ZNF143 ZNF875 IRF4 TBX19 ZNF318 HOXD3 NR6A1 ELK3 ZNF608 BHLHA15 ZNF546 DACH1 AFF4 ZNF77 DBX1 CREB3 ZNF28 ZGLP1 GON4L CEBPA ZNF24 SOX10 HOXA9 ZNF100 ZNF319 ZNF101 LYAR ZNF140 ZNF20 ZBTB6 NFIB EPAS1 ZNF684 HOXA3 NOTO FOXJ3 ZNF596 RELA MESP2 BLZF1 CARHSP1 NR2F2 ZNF816 ZNF132 TWIST2 GATAD2B TFAP2B GLMP XPA MLX BAZ2B PRDM4 ZNF70 POU2F3 SIX5 SATB1 ZBTB7B ESR2 HOXC6 ZNF777 SCRT2 ZNF235 ASCL1 IKZF1 IRF2 ARID3B RAX2 ATF4 SMAD7 INSM1 RBPJ STAT1 EMX1 TP53 OTX1 ZNF595 ZNF736 HIF1A GTF2IRD2B KMT2C TCF25 ZSCAN25 ZIC4 GTF2I SETDB1 ZNF615 PITX1 MYNN AHRR NFE2L3 BHLHE40 ZNF589 NFXL1 NFKB2 ESRRG ATF6B ZNF17 ZNF543 POU1F1 ZNF682 ZNF714 ZFP37 SPI1 ZNF865 TBX10 ZNF628 FOXI3 MIXL1 ZNF354C GLI1 TCF15 STAT3 ZNF705B SRF GLI3 ZNF107 ZFP57 ZBED6 TBX3 ZZZ3 BMAL1 EBF3 FOXB2 ZNF667 TAL1 DMRT3 ZNF879 L3MBTL3 ZNF490 TFAP2A SP9 ZNF671 BNC1 ZNFX1 LCORL ZBTB34 THAP7 PAX8 ZFP3 ZNF280D PRDM5 RAX IRF3 SP7 BATF GRHL2 SP2 E2F5 ZNF79 ZNF614 ZNF484 ZBED1 VSX1 ETV2 PHOX2A RBCK1 ZNF337 TCF3 BACH1 TGIF2LX CTCF SEBOX MLXIPL CDX1 ZBTB21 PMS1 GABPA PAX7 ZNF354A ZNF155 GLIS2 ZNF175 ZGPAT MSX1 ZNF773 ZNF554 ZFP90 HSFX1 TCF7L2 TBX2 POU2F2 ZNF821 PLEK GATAD1 ZNF510 ZNF704 ZNF117 HOXA6 JDP2 ZNF761 ELK1 ZIK1 SMAD6 RORA POU5F2 ZNF263 ALX4 ZNF85 ARID4B ZBED2 BARHL1 MEOX2 E2F8 CREB3L2 ZNF658 TET2 FOXB1 ZNF341 ZNF607 ZNF699 PRDM10 ZFAT PLSCR1 ASCL3 HMGB4 THRA GATA2 MGA ARID5B TWIST1 ELF1 FOXD4L4 SALL3 THAP12 ZNF783 HOXB8 ZNF587B ETV6 ZNF569 ZNF222 NEUROD4 SOX5 FOXE1 NR4A3 ZBTB41 LRRFIP1 ZNF19 ATF5 YY1 DDIT3 ZNF654 ZNF507 MEOX1 SCRT1 ZNF124 SREBF2 ZNF3 SOX15 CCDC169-SOHLH2 ZNF512B FOXP4 ZNF723 FOS HOXC4 ZNF675 RARG NFE2L1 NR4A1 ZNF669 ZNF681 HNF4G NHLH2 LHX5 FERD3L ZNF587 SMARCC1 LEUTX KLF7 ZNF207 PHOX2B ZNF75D L3MBTL4 FAM170A TSHZ3 ZNF776 TFCP2L1 MNX1 ZNF528 ASCL4 TFAP2E MAF ZNF25 TSC22D3 ZBED4 ZNF670 ARID2 ZNF169 ZNF750 LHX2 PLAGL1 ZNF350 HOXA1 RFX2 REST HOXA13 CAPN15 DMRTB1 ELF4 HOXD8 NR2E3 HMGXB4 SAMD11 BHLHE41 MYBL1 FOXN2 MTA1 ZNF317 LIN28A FOXO3 TERF1 CREB3L4 PROP1 KLF18 MEIS2 ZNF775 OLIG2 PAX4 SNAPC4 ZNF548 ZFX ZNF514 ZNF264 ADNP2 HEY2 BHLHE22 HEY1 ZHX2 ZNF619 HOXD4 CEBPD ZIC1 RERE FOXD3 GTF3A PEG3 NPAS4 HSFX3 ZNF8 BSX ZBTB25 ZNF436 EMX2 ZIM3 FOSB OSR2 ZNF785 BHLHA9 DMRTC2 FOXP2 ZNF737 EN1 WDHD1 SP4 ZNF678 CC2D1A ZNF268 SOX6 ZFP42 RUNX1 VSX2 TFAP4 ZKSCAN7 TLX3 ZFP2 ZFHX3 HMGA1 POU6F2 ZNF322 VAX2 ZNF438 ATMIN NFYC HOXB4 ZNF726 SIM2 ZNF729 ZNF274 SHOX2 EGR3 ZNF768 CREBL2 MXD4 IRX2 CREBRF ZNF66 FOXI1 ZNF408 ZFP91 GSC PAX2 MITF ZNF157 ZSCAN31 PAX5 NR1H2 ZNF331 TCF4 TGIF1 ZNF622 ZNF26 ZNF233 ZNF254 MYOG ZNF266 SP1 OTP ELF3 CDIP1 SETDB2 NKX2-8 ZNF503 ZNF394 FOXP3 DMRTA1 TOX ZNF383 NFIC ZNF385A NOBOX CPEB1 ZNF215 SOX18 SNAI2 ZNF491 MEIS1 HMG20B OVOL2 ZFTA DUXB HOXC12 TP73 RHOXF1 SPDEF L3MBTL1 GSC2 GATA4 ZNF532 BCL6 MEF2D ZBTB14 HLF TEAD3 ZNF316 PLAGL2 ZBTB18 ZNF250 ISL1 ZSCAN16 NPAS2 ZBTB32 TADA2A DLX6 ZNF134 SALL2 AR CSDC2 ZNF572 ZNF430 MKX CEBPE PRDM12 MYRFL ZNF461 TAL2 ZNF485 ZNF251 PBX3 ZNF705G ZNF696 UBTF NEUROG2 ZNF257 ZNF184 FOXR2 ZNF480 ZNF502 TEAD2 HSF1 THAP2 PRDM1 TRPS1 TCFL5 FOXD4L5 ZNF722 USF2 HOXB7 RFX5 ZBTB8B ZNF585B HIVEP1 ZNF664 ZNF277 ZNF208 AHR ISX ZNF343 PPARD KLF15 NRL HES6 ZNF219 HIC1 GRHL1 ZNF613 JARID2 GSX2 JAZF1 TFE3 KLF13 ZBTB20 SMARCC2 NFKB1 NRF1 PHTF1 HOXB9 PRDM16 PPARG TGIF2LY PAX1 STAT6 ZNF239 NFATC1 ZNF275 EGR1 ZBTB5 HMX2 ZNF2 FOXH1 SP6 TOX4 ZNF624 REL MLXIP GATAD2A ZNF652 TERF2 IRX3 HOXD12 ZNF441 NEUROD2 ZNF582 ERF ZBTB3 SMAD2 NR1I3 ZNF581 CIC ETV5 ZNF486 PAX9 ZNF579 ZNF18 ZNF211 KLF8 ZNF462 MYB ZNF571 NR1D1 PIAS2 LMX1A MAX ZNF212 ZIC5 ZNF431 ATOH1 CTCFL ZNF99 THYN1 ZNF236 ZNF771 SOX4 SNAI1
